Paper: PMC11812601
Gene lists read by software from the paper's tables and supplementary files (Rummagene). Names were converted to human gene symbols, whatever the organism studied; row order is not kept.

Column: pr4c00685_si_001.xlsx-KDM_and_Kme_negative_correlatio-Gene_name
Genes (57): ACSL5, ACTA1, ACTN4, AHNAK, AKR1B1, AKR1C3, ANXA2, ATG3, BAG1, CALM1, CCT5, CD44, CFL1, CLIP2, CSRP1, DDX21, DES, DHX8, EDF1, EEF1A1, EEF1A2, EEF2, EIF3A, ENO1, FASN, GAPDH, H2AC20, HSP90AA1, HSP90AB1, HSPA1A, HSPA1L, HSPA6, ITGB1, ITPR3, KIF2A, KPNB1, KRT14, LDHA, LGALS1, MGST3, MYH9, MYO1E, PDCD6IP, PDIA3, PKHD1, PKM, PLEC, PLIN3, PSMD7, PUS7, PYGB, RPL10, RPL23A, TMSB10, TPM1, TPM4, VIM
